Paper: PMC11685597
Source: Rummagene, which extracts columns of genes from supplementary tables. Genes are given as human symbols even where the study used another organism, and not in the table's order.

Column: 41467_2024_55019_MOESM1_ESM.pdf-17-Unnamed_0
Genes (9): PCDH17 SLC6A9 SYT1 SYN2 TFAP2B GABRG2 SCG5 RBFOX2 SLC32A1

Column: 41467_2024_55019_MOESM1_ESM.pdf-17-Unnamed_3
Genes (13): CALB2 PTPRG GFRA4 ONECUT1 LHX1 ADAMTS9 TNR RET SLC12A2 RBMS3 ESRRG BEGAIN DAAM2

Column: 41467_2024_55019_MOESM1_ESM.pdf-17-Unnamed_7
Genes (13): KCNMB4 CPLX4 CHCHD10 NTNG2 PDE6H ATP5F1B CHCHD2 SKOR1 RASGRF2 VSX2 SALL3 ADGRV1 MAK

Column: 41467_2024_55019_MOESM1_ESM.pdf-17-Unnamed_10
Genes (13): NTNG2 SALL3 VSX2 CHCHD2 KCNMB4 ATP5F1B IGSF21 DAB2IP CPLX4 GABRG2 CLSTN1 RASGRF2 STXBP4

Column: 41467_2024_55019_MOESM1_ESM.pdf-17-ELAVL2
Genes (17): PRKAR1B SYT13 PTPRN RPH3A LGI1 PTPRD CACNA1B SNCG PRKCA FOXP1 NTRK2 RUNX1T1 BASP1 LRFN5 TFAP2D RBPMS VSNL1

Column: 41467_2024_55019_MOESM1_ESM.pdf-17-SOX9
Genes (22): VIL1 SLC38A3 SMAD5 GAS1 BOC CA2 BAMBI S1PR1 NOTCH1 CRYM ITGB4 CIB1 HES1 PMP22 NR2E1 ANXA2 GLUL SWAP70 SEMA5B LHX9 CREG1 TCF7L2

Column: 41467_2024_55019_MOESM1_ESM.pdf-18-Unnamed_1
Genes (8): RBFOX2 KCNIP2 RUNX1T1 VSNL1 SCN2B RPH3A DSCAM PTPRK

Column: 41467_2024_55019_MOESM1_ESM.pdf-18-Unnamed_5
Genes (12): RET MPC2 HINT1 GLO1 CALB2 GABARAP LHX1 APP TNR SLC12A2 RORB FKBP1A

Column: 41467_2024_55019_MOESM1_ESM.pdf-18-Unnamed_9
Genes (12): CPLX4 IMPDH1 CPLX3 SDC2 PDE6H HCN1 CHCHD10 MAK NEUROD1 RASGRF2 VSX2 SLC1A7

Column: 41467_2024_55019_MOESM1_ESM.pdf-18-NEUROD1
Genes (17): HCN3 BSG CPLX4 SLC6A6 CHCHD10 NR2F1 ATP1B2 PCBP3 SLC1A7 CPLX3 RORB SYT1 ANP32A VSX2 GRM5 MIF LBH

Column: 41467_2024_55019_MOESM1_ESM.pdf-18-ELAVL2
Genes (14): LRFN5 ADCY5 DLGAP3 SCG5 SNCG ANK2 CRHBP SDC3 RBPMS ADCY1 VSNL1 CACNG5 BRSK2 STMN1

Column: 41467_2024_55019_MOESM1_ESM.pdf-18-SOX9
Genes (17): SLC38A3 SPARC ID2 SOX2 CLU COL2A1 CD9 SORBS2 SDC2 KLF4 PDLIM4 PMP22 TF NRARP S1PR1 FLT1 PTCH1

Column: 41467_2024_55019_MOESM1_ESM.pdf-21-Target_Genes
Genes (9): RHO GLUL CHAT SLC17A6 SLC32A1 MEGF10 NEUROD1 GNAT2 GNAT1
